Paper: PMC11979520
Gene lists read by software from the paper's tables and supplementary files (Rummagene). Names were converted to human gene symbols, whatever the organism studied; row order is not kept.

Column: mmc3.xlsx-Blad1-Genes
Genes (165): ABL1, AKT1, AKT2, AKT3, AP3B2, APAF1, APC, ATF2, ATRIP, BAK1, BBC3, BCL2, BCL2L11, BCL6, BID, BIK, BRCC3, CASP3, CASP8, CCNB1, CCNB3, CCND1, CCND2, CCND3, CCNE1, CCNE2, CCNG2, CDC25A, CDC25C, CDC42, CDK1, CDK2, CDK4, CDK6, CDKN1A, CDKN1B, CDKN2A, CHEK1, CLK2, CLSPN, CRADD, CREB1, CTNNB1, CYCS, DCLRE1A, DVL1, DVL2, DVL3, E2F1, ERBB2, ERCC1, ERCC4, ERCC6, FANCA, FANCD2, FANCE, FANCI, FAS, FASLG, FEN1, FOSL1, FOXO3, FRAT1, GADD45G, GRB2, GSK3B, GTF2H1, GTF2H5, HERC2, HMGB1, HUS1, IKBKG, INSR, IRS1, JUN, KRAS, LATS1, LDLR, LEF1, MAP3K1, MAP3K4, MAP3K7, MAPK10, MAPK8, MAPK9, MCM2, MDM2, MDM4, MLKL, NABP2, NEIL2, NFKB1, NRAS, PDK1, PIK3C2A, PIK3C2B, PIK3C3, PIK3CA, PIK3CB, PIK3CG, PIK3R1, PIK3R2, PIK3R3, PLAU, PLK1, PMAIP1, PML, POLE, POLE4, POLI, PPM1D, PPP2R5C, PPP2R5E, PTEN, RAC2, RAD1, RAD23A, RAD23B, RAD51C, RAD9A, RAP1A, RASSF1, RB1, RBL2, RECQL5, REV3L, RFC1, RFWD3, RHOA, RIF1, RNF8, RRM2B, SCP2, SESN1, SFN, SHC1, SMAD3, SMAD4, SMC1A, SOD2, SOS1, SOS2, SP1, TCF7L2, TDP1, TERF2, TLK1, TLK2, TNFRSF10B, TOP3A, TOPBP1, TP53, TRAF6, UBE2D3, UNG, UPF1, WNT10B, WNT2B, WNT3A, WNT5A, WNT5B, WNT7A, WNT7B, XPC, YAP1
